Paper: PMC8595268 (part 2 of 2)
Source: Rummagene, which extracts columns of genes from supplementary tables. Genes are given as human symbols even where the study used another organism, and not in the table's order.

Column: Data_Sheet_2.xlsx-Figure_6D-N_vs_T1_N_vs_T2
Caption: Click here for additional data file
Genes (59): ABITRAM, AICDA, AKTIP, ARHGEF26, BTBD6, CD96, CHID1, CRISP2, CXCL6, CYP4F12, DDX25, DNAJB5, DTHD1, EPHB4, EPSTI1, FAM110C, FAM149B1, FPR3, GABPB1, GLRX, GOSR1, HEY1, HNRNPA1, ITPKA, KCNMA1, KISS1R, LSM10, MCF2, MIEF1, MLC1, MTCL2, MYO6, NOS1, PA2G4, PABPN1L, PDE4DIP, PLAAT5, PPIC, PPP1R36, PROC, R3HCC1L, RBM43, RNASE3, RSKR, SFRP1, SIRAL1, SLC4A4, STPG1, TCF3, TENT4A, TFF1, TIMMDC1, TP63, TPK1, TRIM45, TXNL4B, UBXN8, UTS2, ZNF706

Column: Data_Sheet_2.xlsx-Figure_6D-N_vs_T1_N_vs_T3
Caption: Click here for additional data file
Genes (44): ABCG5, ATRN, BAK1, BTN2A1, C16orf86, CA2, CAPN13, CCL15, CYTH1, DEFA4, DEFA6, DHX58, DIRAS2, E4F1, EBF2, FAM186B, FDXR, FOXD1, FOXD4L5, GSTO2, HPGD, IFI27, IL10, IL31RA, KLK8, LOC102724971, MESP1, MPZL2, NPC1L1, OLR1, P2RX4, PCSK9, PFKFB2, POPDC1, PRLR, RSPH14, SACK1A, SIGLEC8, SLC1A3, SLC2A5, TIPE3, TM4SF20, TRIL, UNC119

Column: Data_Sheet_2.xlsx-Figure_6D-N_vs_T1_N_vs_All
Caption: Click here for additional data file
Genes (145): ABCB11, ABL2, ACTR5, AGR3, ANXA3, ARHGAP22, ASB10, ATP6V1C1, ATP9A, BCLAF3, BECN1, BMX, C19orf73, C3orf18, C4orf36, CAMK1D, CCDC34, CD164, CD8B2, CDC42EP3, CDH8, CFAP77, CITED2, CLEC4F, CLEC5A, CMTM5, CNGB1, CNIH4, COL20A1, CRTAP, CTSG, CXCR6, CYP24A1, DCAF4, DEFB4A, DEXI, DHRS9, DLC1, DNAH11, DNTTIP2, DOHH, EBP, ECI1, EML4, EPDR1, ERI1, FAM162A, FAM89A, FGF13, FHDC1, FIG4, FPR2, GCH1, GP9, GPR18, GPR55, GPR87, GUCA1B, HINT2, HLA-DMB, HLA-DOA, IL18R1, IL1RAP, IL22RA2, IMPDH2, KBTBD12, KBTBD6, KPNA4, KRTAP16-1, LECT2, LIPC, LPXN, LRRFIP2, LRRN1, LY75-CD302, MAD1L1, MAPK10, METTL9, MMADHC, MMP27, MPO, MRM1, MRPS31, MTHFR, MYO10, NHLRC3, NME5, NR2C2AP, NTN4, OCM, PATL2, PCOLCE2, PDE4D, PEBP1, PKP2, PLPPR3, PRNP, PRPF19, PRPF31, PSMD1, PTPRT, RBM11, RGS8, RITA1, RPL18, RPL22, RPS3, RPS4X, RUVBL2, SAMSN1, SAR1A, SCD5, SCRT1, SFXN1, SHROOM2, SIPA1L2, SLC35B2, SLC6A13, SLC9A4, SNX22, SNX3, SPRYD4, STAT4, STRIP2, TAS1R1, TBC1D8, TDRD9, TEKT2, TGFA, THOC6, TIPARP, TMEM41B, TMEM71, TMEM89, TNFAIP2, TNFRSF10A, TRERF1, TRIM13, TSPAN12, TSPAN6, UQCC2, VNN1, WDR5, WRNIP1, ZNF70

Column: Data_Sheet_2.xlsx-Figure_6D-N_vs_T2_N_vs_T3
Caption: Click here for additional data file
Genes (106): ABCF3, ACOX2, ACVRL1, ADAM19, ALAS1, ALOX5AP, ATP1A4, B3GALT1, BOLA3, BORCS5, CACFD1, CALHM6, CASP2, CCM2L, CD177, CDK2, CEP63, CLCC1, COA7, COPS3, COPS7A, CTSL, CYSTM1, DEPDC7, DGKH, DTD2, DUS4L, EBAG9, ELOF1, ELOVL3, EPHA4, EXOSC4, FCAR, FIBP, GABRG2, GALNT2, GMNN, GNPDA2, GPR84, GYG1, H1-2, HACD3, HS3ST3B1, IFIT1, JOSD1, KCNJ3, LDLRAD3, LPAR6, LRRTM2, MARCO, MEI1, METAP2, MMP9, MRPS33, MTRES1, MYCL, NARS2, NFE2, NLRP3, NRSN1, NUGGC, NUMA1, OLFML2A, OR56B4, ORC6, PADI4, PCGF3, PEX12, PIGW, PIM3, PLEC, PRKCD, PTCD3, PTK6, PUM3, RAB33A, RFC3, RGS13, RHBDL2, RRP15, RTTN, SDHC, SEC11C, SEMA4A, SHISAL1, SLC38A1, SLC66A3, SNX20, SPECC1L, SPRY2, SRSF2, STK32B, TIAM2, TMA16, TMTC2, TNFRSF19, TOMM40L, TP53TG3D, TRMT13, TRNP1, TTC5, USHBP1, ZNF132, ZNF282, ZNF485, ZNF582

Column: Data_Sheet_2.xlsx-Figure_6D-N_vs_T2_N_vs_All
Caption: Click here for additional data file
Genes (32): ALG14, ATP5ME, C9orf85, CARM1, CCDC148, CNDP2, CNOT10, DLGAP2, F11, FLT3, FOLR1, FOXE1, FSIP2, GIMAP6, HMGN5, HPS3, INHBC, JADE1, KRT74, MCU, MRPL44, PCDHB14, PPIL3, S100Z, SLC36A2, SLC48A1, SNPH, SPEF1, SPSB1, ST18, WDR5B, ZSCAN29

Column: Data_Sheet_2.xlsx-Figure_6D-N_vs_T3_N_vs_All
Caption: Click here for additional data file
Genes (124): ACSM2A, ADCYAP1, AKAP11, ALOXE3, AMER2, ANKRD20A1, APOA5, ARHGEF40, ASPG, ATP4B, B3GNT8, BIRC7, C14orf180, C1QA, C1orf122, CALCA, CAPN10, CBARP, CBLIF, CCDC110, CCDC141, CCDC85A, CCL17, CDK15, CFAP95, CFHR5, CHRNA1, COL11A2, CPZ, CRYZL2P-SEC16B, CTAG2, CTAGE6, DPCD, DRC5, DUOX2, ENTPD5, EPN3, ERAP1, ESPNL, FAM174A, FAM20A, FAXDC2, FETUB, FFAR1, FGF12, FGF18, FMO1, FOXC1, FUT3, GAL3ST2, GATA4, GRHL2, GRIN1, GUSB, GYG2, HOXA11, HSD3B7, IL1A, IL36R, INSRR, KCNG2, KCNK17, KCNS3, KCNT1, KLF14, KLK2, KRT85, LCT, LHX6, LRATD1, MAB21L4, MEIKIN, MEIS3, MINAR1, MOG, MST1R, MUC2, MVB12B, MYADML2, MYBPHL, MYOG, NEK10, NPW, ODAD4, OSBPL6, PAX9, PKP4, PLEKHS1, PTGDR2, PTH1R, S100A6, SCRT2, SDR16C5, SEM1, SERPINA4, SERPINB13, SLC16A14, SLC16A8, SLC26A3, SLC35E4, SLC6A11, SLFN5, SOS1, SPAG17, SPIN4, SPMIP6, SYNM, SYT7, TCF21, TFPI2, TMEM135, TMEM190, TNNI3K, TRIM67, TUBB8B, TYROBP, UGT1A4, UGT1A9, UNC93B1, VCF2, WNT2, ZC2HC1A, ZNF541, ZNF664

Column: Data_Sheet_2.xlsx-Figure_6D-N_vs_T1_N_vs_T2_N_vs_All
Caption: Click here for additional data file
Genes (446): ACER3, ACOD1, ACOT11, ACP3, ACP5, ACSS1, ADAM9, ADAMTS3, ADRB1, AGPAT3, AIF1, AK8, AKAP5, ALG6, ALOX15, AMY1C, ANKRD13A, ANKRD6, ANOS1, ANXA1, AP4S1, APEX1, AQP3, AREL1, ARHGAP24, ARHGEF33, ARHGEF35, ARHGEF6, ARL5B, ARL8B, ARPC5, ARRDC4, ASAH1, ASF1B, ATG12, ATG3, ATP10A, ATP6AP2, ATP9B, AZI2, B3GNT5, B4GALT5, BBIP1, BCL2A1, BCR, BEND6, BEX5, BHLHE41, BOC, BPI, BRME1, C14orf132, C16orf96, C2CD2, C5orf15, C9orf72, CABLES1, CACNA1B, CASP5, CCL23, CD274, CD38, CD84, CDAN1, CDCA3, CDK5RAP1, CENPM, CFAP119, CFAP144, CGAS, CHD8, CHI3L1, CHMP4C, CLEC1A, CLEC4D, CLYBL, CMA1, CNBD2, CNNM2, CNR2, COL6A6, COPB1, COPB2, COQ7, COX10, COX7A2, COXFA4, CPNE4, CR1, CRADD, CREB3L2, CRIPT, CRY2, CSTF3, CTBS, CWC15, CXXC5, CYP1B1, DACH1, DCDC1, DCTN6, DDAH1, DDX24, DDX27, DDX3Y, DDX46, DHTKD1, DOP1B, DPEP3, DPF1, DRAM1, DYNC1LI2, EAPP, EDN3, EEF2K, EFNA5, EIF4E3, ELOC, ENTPD7, EPB41L4B, EPHA10, EPHX4, ERH, EVA1B, F8, FAM177B, FAM194C, FAT3, FBXL22, FBXW2, FCGR2C, FIBCD1, FLCN, FOXD4, FOXD4L1, GCA, GCKR, GGA2, GGT5, GIMAP2, GNA12, GNAS, GNPAT, GNS, GOT2, GPC4, GPR160, GPR183, GPR27, GRAMD2B, GSDMA, GSR, GZMA, GZMK, H2BC18, HDGFL3, HDHD2, HEG1, HGF, HIGD1A, HLA-DQB1, HLA-DRB5, HPF1, HPS1, HSD17B6, HSPD1, IDI1, IFI44, IL34, INSIG2, IQGAP3, IRAK3, ISG20, ITM2C, KCNH2, KCNQ3, KCNRG, KCTD7, KIN, KLHL31, KLRB1, KLRF1, KY, L3MBTL3, LACTB, LAMP3, LCE5A, LDLRAD4, LILRA1, LRP2BP, LRRC27, LRRC8C, LSM6, LYPD4, MACIR, MADCAM1, MAGOH, MAK, MAP2K6, MAPK14, MAST4, MCCC2, MCFD2, MCOLN2, MCTP2, MDM2, MED31, MGAM, MRGPRE, MRPL37, MTIF3, MTRR, MTSS1, MTUS1, MYBL1, MYO19, MYT1L, NAALADL1, NAT10, NECAB1, NELFCD, NEU3, NEURL2, NFKB1, NIPSNAP2, NLRC3, NLRC4, NMNAT1, NOAZFP, NOP56, NOTCH1, NPHS1, NPTN, NR2E1, NTRK1, NUDT11, OAS3, OLFM1, ORM1, OSBPL1A, OSCP1, OTUD1, PABIR2, PAFAH1B2, PAG1, PALM3, PAPSS1, PARM1, PARP16, PBX2, PCDHGA6, PCMT1, PCNX4, PDGFC, PECR, PER2, PFN4, PGF, PHACTR3, PI16, PIGF, PIK3CB, PLAAT3, PLEKHG1, PLPP1, POLR3F, PPA2, PPIAL4H, PPIE, PPP1R21, PPP1R3B, PPP1R3D, PPP2R3C, PPP2R5C, PPP5C, PRDX3, PRKCH, PRSS33, PSEN1, PTBP1, PTBP2, PTGS2, PTN, PTP4A3, PTPRN, PTPRN2, PYROXD2, QRFP, QTMAN, R3HDM1, RAB44, RASSF2, RBM20, RETREG1, RGS22, RGSL1, RHOU, RIC3, RIPK4, RLF, RNF146, RNF149, RNF170, RNF185, RNFT1, RNFT2, RPL7A, RRP1B, RSAD1, RSBN1, RUNDC3A, S100A12, S100A9, SAG, SAMD15, SAMD3, SAMD8, SAP130, SAP30L, SAR1B, SCML4, SCN11A, SDK1, SEC23B, SELENOT, SENP8, SEPTIN8, SERAC1, SETD6, SFRP2, SHANK2, SHE, SHTN1, SLC17A3, SLC17A5, SLC22A1, SLC22A15, SLC23A2, SLC25A39, SLC25A40, SLC37A3, SLC39A9, SLC45A4, SLC60A1, SLC9D1, SMIM10L2A, SMPD3, SMPDL3A, SPACA6, SPACA9, SPATA1, SPATA13, SPNS2, SPNS3, SPP2, SPPL2A, SPRED2, SPTLC2, SRP54, ST6GALNAC1, ST6GALNAC3, STOM, SUMF1, SUV39H1, SWAP70, SYT12, TAF3, TAF4, TBC1D14, TCHH, TES, TEX14, TGFBR3, TGM3, TIA1, TIGAR, TIGIT, TJP1, TKFC, TLR6, TMED8, TMEM117, TMEM121B, TMEM128, TMEM132B, TMEM169, TMEM86A, TMEM87A, TMEM98, TMPRSS5, TNFSF13B, TNPO3, TOR1AIP2, TPMT, TRAF5, TRAPPC6A, TRIB3, TRIM71, TSLIG2, TTBK1, TTC22, TTC8, TUBA3D, TVP23C, TWF1, TXN, UBE2D1, UBE2L6, UBLCP1, UMAD1, UNC45B, UNC50, USP20, VAMP8, VAV3, VHL, VIT, VWA5A, WASHC2A, WDR46, WDR82, WFDC1, WFDC3, WSB2, XRCC5, ZBTB40, ZCCHC17, ZCRB1, ZEB2, ZIC4, ZKSCAN5, ZNF222, ZNF275, ZNF284, ZNF354A, ZNF365, ZNF366, ZNF385B, ZNF415, ZNF442, ZNF443, ZNF653, ZNF662, ZNF74, ZNF831, ZXDB

Column: Data_Sheet_2.xlsx-Figure_6D-N_vs_T1_N_vs_T3_N_vs_All
Caption: Click here for additional data file
Genes (208): ABCA10, ACAD10, ACADS, ADAD2, ADAMTS15, ADAMTS7, AIG1, AJUBA, AKAP3, ALAS2, ALDH2, ALDH3B2, AMPH, ANKMY1, ANKRD17, ANTKMT, APC2, APLNR, APOBEC3H, ARFIP2, ARMH2, AVP, BBOX1, BRINP2, C1orf35, CADPS2, CALCOCO1, CBLN1, CCDC137, CCN3, CCNO, CD300A, CD79B, CDH15, CELF3, CEP164, CFAP90, CIDEB, CKMT1A, CNTN2, COL7A1, CPS1, CSNK2A3, CTNNA3, CYP27B1, CYP39A1, CYP8B1, DISP2, DNAAF8, DNASE1L2, DPPA4, EBF3, EFCAB8, EFHC2, ELFN2, EML6, FAM171A2, FCGR2B, FGF21, FGFR3, FHL1, FLRT3, FMC1, FSD2, FUOM, FUT6, GAL, GALK1, GOLGA8T, GP6, GPATCH3, GPR150, GPR83, GTF3C5, GTSF1L, HAPLN2, HGD, HIPK4, HIVEP2, HLA-A, HMCN1, HOGA1, HOPX, HOXC9, HTRA1, ILDR1, INHA, IRF2BP1, KCNJ12, KIF26A, KLK5, KLK7, KREMEN2, KYAT1, LCA5L, LGI1, LRRC37A3, LRRC38, LRRN4CL, LYRM9, MAOB, MAP1A, MAP6D1, MATN1, MECOM, MEGF11, MFSD6, MGARP, MICOS13, MIOX, MISP, MLPH, MMP10, MMP11, MMP8, MOGAT2, MPZL3, MRPL52, MS4A8, MTMR2, MUC13, MUC15, MUC4, MUC5AC, NCMAP, NDUFB11, NFASC, NFIB, NKD1, NKX6-2, NLRP7, NR5A1, NRXN1, NUDT16L1, OGDHL, OMG, OXT, P3H1, PARD3B, PDE6C, PHKA1, PNLDC1, POMT1, PON3, PP2D1, PPP1R3A, PROKR2, PSAPL1, PSD4, PTCRA, PUF60, PZP, RASAL1, RDH12, RNF212, RP9, RPS5, RRP9, RSPO4, S100A5, SCN5A, SCN7A, SCRG1, SERPINA10, SERPINB7, SHROOM4, SIRT7, SIVA1, SIX1, SIX2, SLC25A53, SLC34A1, SLC52A3, SLIT2, SMARCA1, SOBP, SOX2, SPRR2F, SYBU, SYT17, TACR1, TBX18, TCEAL7, TCF7L2, TCN1, TDRD10, TEDC2, TIGD5, TMEM139, TMEM184A, TMEM223, TMEM80, TRIM7, TSPAN7, TTYH1, UBE2H, UCHL1, UPF1, UQCRHL, VCX3B, VIL1, VMAC, VN1R1, WDR62, WWC2, XG, YBX2, YPEL5

Column: Data_Sheet_2.xlsx-Figure_6D-N_vs_T2_N_vs_T3_N_vs_All
Caption: Click here for additional data file
Genes (479): AADAT, ABHD10, ACOXL, ACSM3, ACVR1C, ACVR2B, ADAMTS8, ADGRA3, ADH7, AGO3, ALDH3B1, ALDH6A1, ALKBH4, ANGPT2, ANGPTL8, ANKDD1A, ANKEF1, ANKRD18B, ANKUB1, AOC1, AP2A1, APBB2, ARHGDIB, ARHGEF37, ARL14EP, ARL6, ARMCX5, ARMCX6, ARPC5L, ARSK, ASCC1, ASPHD1, ATP7B, B3GALT2, BABAM2, BAG1, BBS12, BEX1, BIRC3, BLOC1S1, BMP7, BST2, C1orf162, C1orf74, C3orf80, C5orf47, C8A, CA1, CA9, CACNB4, CAMKV, CAMP, CAMSAP2, CAMSAP3, CAPN1, CASR, CBX1, CCDC146, CCDC59, CCNA2, CCND3, CCNT1, CCZ1, CD101, CD44, CDC23, CDC25A, CDCA7L, CDK1, CDK9, CDS1, CEACAM1, CEBPB, CEP68, CEP85, CFAP126, CFAP251, CHEK1, CHMP2A, CHMP4B, CHODL, CHP1, CIDEA, CLCN1, CMBL, CNDP1, CNKSR2, CNOT7, COG2, COL4A5, COLGALT1, CORIN, CRISP3, CRYM, CSMD1, CTSA, CXCR1, CYP20A1, CYP2B6, CYREN, CYSLTR2, DACT1, DCAF13, DCC, DCTPP1, DDO, DGKD, DHCR7, DIO2, DIRAS3, DNAAF1, DNAAF2, DNAH6, DNAJB7, DOCK1, DSC1, E2F4, E2F7, EIF2AK3, EIF2AK4, EIF2B4, EIF3A, EIF5A2, EMP1, ENAM, EPHB1, EPM2A, EPO, ERMP1, ESPN, F12, FAM110B, FAM133B, FAM174B, FAM216A, FANK1, FBXO7, FERMT3, FFAR2, FGD6, FLOT1, FNBP1, FNDC11, FOXA3, FOXK1, FPGT-TNNI3K, FZD6, GAB3, GALNT17, GAS2L2, GAS6, GAS7, GCNT4, GDA, GEMIN2, GEMIN5, GEMIN6, GEN1, GGT1, GIMAP4, GIMAP7, GLDC, GNA15, GNAT2, GPAT4, GPHRB, GPR15, GPR42, GRIA2, GRK6, GTF3C1, GTF3C4, GTPBP8, HIBADH, HOMER1, HOXA5, HSD11B1, HSD11B2, HSP90AA1, HTATSF1, HTR7, HTRA4, IFT80, IGFALS, IL15, IL17RB, IL22RA1, IL27, IL5RA, ILK, INTS7, IRF2, ISOC1, ITPKC, JARID2, JCHAIN, KATNBL1, KCNE1, KCTD14, KHDRBS2, KIF21A, KIF3A, KLHDC2, KLHL14, KLHL34, KLHL38, KMT5A, LAMB3, LCN2, LEFTY2, LGR5, LILRB1, LIMK2, LMAN1, LOXL4, LPCAT3, LRG1, LRRC70, LY6G6F-LY6G6D, LY6K, LZTFL1, MAK16, MAP1LC3B, MAPKAPK2, MAVS, MBD1, MBLAC2, MCM4, MDFI, MDFIC, MDN1, MKNK1, MLNR, MME, MMP14, MNAT1, MPDU1, MPZ, MRAP2, MRPL19, MRPL35, MS4A3, MSH6, MXRA5, NAA25, NAIP, NANP, NAP1L2, NAPEPLD, NAPRT, NARS1, NCAPG2, NEBL, NEURL1B, NFIL3, NHS, NIPAL1, NKPD1, NME7, NMNAT2, NOL10, NOL11, NOL3, NOPCHAP1, NPR3, NR1D2, NR1H4, NUDT3, NUP160, NUP205, NUP42, NWD1, OIP5, OR52K1, OR6N1, OXNAD1, PALB2, PAQR3, PARP8, PAXBP1, PAXIP1, PBLD, PCBD2, PCDH7, PCDHGC5, PEX11G, PEX19, PEX3, PFKFB3, PGM3, PGM5, PGPEP1, PHEX, PHF13, PHF20, PIAS2, PIN1, PLA2G2D, PLAAT2, PLCB1, PMEL, PMM1, POFUT3, POLR1B, POP1, POR, PPAT, PPP1CC, PPP1R35, PPP4R4, PPTC7, PRP4K, PRRG4, PSMA8, PSMC1, PSMC5, PSMD11, PTGER3, PTP4A1, PTPN14, PTPN20, PTPN21, RAB20, RAB34, RBBP9, RBM10, RBM45, RBMS3, RDH14, RECQL5, REELD1, REXO2, RFPL4A, RGCC, RGPD3, RHEX, RNF215, RPGRIP1L, RPL22L1, RPS6KA5, RRM1, RXFP4, RXRG, SAFB, SAMD14, SART1, SCG2, SDAD1, SDE2, SDHAF4, SEC14L2, SEC24C, SEMA3D, SEMA6B, SERPINB6, SEZ6L, SHC3, SHCBP1, SHLD2, SHQ1, SIGLEC12, SIGLEC7, SKP2, SLC12A8, SLC15A3, SLC16A3, SLC17A7, SLC25A28, SLC25A32, SLC27A2, SLC2A3, SLC35G1, SLC41A2, SLC49A3, SLC4A7, SLC51A, SLC5A3, SLC6A14, SLC6A19, SMAD4, SMIM10, SNRPD1, SNRPE, SNX25, SORCS3, SOX10, SP140L, SPAG1, SPATA31G1, SPP1, SPRED1, SRSF10, ST3GAL4, STEEP1, STYK1, SULT2B1, SYNGR2, SYTL3, TADA1, TAOK2, TARM1, TARS3, TASL, TBC1D7, TBC1D9, TCEAL8, TCTA, TDP2, TEDDM1, TGFB1I1, THNSL1, TIGD2, TIGD4, TLCD4-RWDD3, TLE1, TM4SF5, TMC5, TMCC1, TMCO6, TMEM120A, TMEM192, TMEM254, TMEM255B, TMEM267, TMEM35A, TMEM52B, TMOD2, TMPRSS2, TMT1B, TNFRSF17, TOLLIP, TOMM70, TRANK1, TRAT1, TRIB1, TRIM25, TRMT10C, TRPM2, TRPV2, TRPV6, TSEN2, TTLL2, TUBB2B, TYMP, UBE3D, UBXN10, ULK4, UPK2, USP27X, USP44, USP50, USP6, UTS2B, VCX, VLDLR, VRK3, WDR13, WDR75, WNT8B, XKR3, ZBTB24, ZBTB7B, ZFP1, ZFP82, ZIC1, ZNF117, ZNF157, ZNF234, ZNF276, ZNF304, ZNF33B, ZNF385C, ZNF555, ZNF562, ZNF608, ZNF697, ZNF711, ZNF821, ZSCAN4

Column: Data_Sheet_2.xlsx-Figure_10-gene
Caption: Click here for additional data file
Genes (1911): AARS1, ABCE1, ABHD2, ABLIM1, ACADM, ACADVL, ACAP1, ACAP2, ACAT1, ACBD3, ACIN1, ACRBP, ACSL1, ACSL4, ACSS1, ACTB, ACTG1, ACTN1, ACTN4, ACTR2, ACTR3, ADA, ADA2, ADAM10, ADAM19, ADAM28, ADAR, ADD1, ADD3, ADGRG1, AGFG1, AGO4, AGPAT3, AGTPBP1, AGTRAP, AHCY, AHNAK, AIF1, AIFM1, AKAP13, AKAP19, AKAP9, AKNA, AKR1A1, ALDH18A1, ALDH2, ALDOA, ALG2, ALG5, ALOX5, ALOX5AP, ANAPC11, ANAPC16, ANAPC5, ANKRD11, ANKRD12, ANKRD28, ANO6, ANP32B, ANP32E, ANPEP, ANXA1, ANXA11, ANXA2, ANXA5, ANXA6, AOAH, AP1S2, AP2M1, AP2S1, AP3D1, APAF1, APBB1IP, APLP2, APMAP, APOBEC3C, APOBEC3G, APOBR, APOL1, APOL6, AQP3, AQP9, ARAP2, ARCN1, ARF1, ARF4, ARFGAP3, ARGLU1, ARHGAP11A, ARHGAP25, ARHGAP26, ARHGAP30, ARHGAP45, ARHGAP9, ARHGDIB, ARHGEF12, ARHGEF3, ARHGEF6, ARID1A, ARID3A, ARID4B, ARID5B, ARL1, ARL4C, ARL5A, ARL6IP5, ARMCX3, ARPC1B, ARPC2, ARPC3, ARPC4, ARPC5, ARPC5L, ARRB2, ASAH1, ASAP1, ASH1L, ASPM, ATAD2, ATF4, ATF7IP, ATG3, ATM, ATP13A1, ATP13A3, ATP1A1, ATP1B3, ATP2A2, ATP2B1, ATP2B4, ATP5F1A, ATP5F1B, ATP5F1C, ATP5F1E, ATP5IF1, ATP5MC1, ATP5MC3, ATP5ME, ATP5MF, ATP5MG, ATP5MK, ATP5PB, ATP5PF, ATP6AP2, ATP6V0B, ATP6V0E1, ATP6V1B2, ATP6V1G1, ATP8B2, ATRX, AURKAIP1, B2M, B4GALT1, B4GALT3, BACH1, BANK1, BASP1, BAZ1A, BAZ2A, BAZ2B, BBX, BCL11B, BCL2, BCL2A1, BCL2L11, BCLAF1, BHLHE40, BID, BIN2, BIRC3, BIRC6, BLNK, BLTP1, BLVRA, BLVRB, BNIP2, BNIP3L, BOD1L1, BOLA2B, BPNT2, BPTF, BRD2, BRD4, BRI3, BST1, BTF3, BTG1, BTG2, BTK, BTN3A1, BTN3A2, BTN3A3, BUB1, BUD23, C19orf38, C1QBP, C1orf162, C5AR1, C9orf78, CALCOCO2, CALM1, CALM2, CALM3, CALR, CALU, CAMK4, CANX, CAP1, CAPG, CAPN2, CAPNS1, CAPZA1, CAPZA2, CAPZB, CARD16, CASP1, CASP10, CASP3, CASP8, CAST, CAT, CAVIN2, CBX5, CCDC117, CCDC167, CCDC47, CCDC50, CCDC69, CCDC88A, CCDC88C, CCL5, CCNC, CCND2, CCND3, CCNI, CCNL1, CCNL2, CCNY, CCR1, CCR2, CCR7, CCT2, CCT3, CCT4, CCT5, CCT6A, CCT7, CCT8, CD14, CD163, CD164, CD180, CD19, CD2, CD22, CD226, CD247, CD27, CD300A, CD300E, CD320, CD36, CD37, CD38, CD3D, CD3E, CD3G, CD4, CD44, CD47, CD48, CD5, CD52, CD53, CD55, CD59, CD6, CD63, CD69, CD74, CD79A, CD79B, CD81, CD86, CD8A, CD93, CD96, CD99, CDC25B, CDC42, CDC42EP3, CDC42SE1, CDC42SE2, CDC50A, CDC6, CDK6, CDKN1B, CDV3, CEBPB, CEBPD, CELF2, CENPF, CEP128, CEP78, CERT1, CFD, CFL1, CFLAR, CFP, CHAF1A, CHCHD10, CHCHD2, CHD2, CHD3, CHD4, CHD7, CHMP2A, CHMP4B, CIAO2B, CIITA, CIRBP, CKAP2, CKAP4, CLEC12A, CLEC2D, CLEC7A, CLIC1, CLIC4, CLINT1, CLK1, CLPTM1L, CLTA, CLTC, CLU, CMIP, CMTM6, CNDP2, CNOT6L, CNP, CNPY2, CNPY3, CNST, CNTRL, COBLL1, COPA, COPB1, COPB2, COPE, COPG1, COPS3, COPZ1, CORO1C, COTL1, COX5A, COX5B, COX6A1, COX6B1, COX7A2, COX7B, COX7C, COX8A, COXFA4, CPEB4, CPNE5, CPPED1, CPVL, CREB3, CREB3L2, CREBBP, CREG1, CRELD2, CRIP1, CRTAP, CSDE1, CSE1L, CSF1R, CSF2RB, CSF3R, CSGALNACT2, CSNK1E, CSNK1G2, CST3, CST7, CSTA, CTBP1, CTNNA1, CTSA, CTSB, CTSD, CTSH, CTSS, CTSW, CTSZ, CUTA, CUX1, CX3CR1, CXCR1, CXCR2, CXCR4, CXXC5, CYBA, CYBB, CYC1, CYCS, CYFIP2, CYLD, CYP1B1, CYRIB, CYTH1, DAD1, DAP, DAZAP2, DBNL, DCAF5, DCPS, DDB1, DDOST, DDX1, DDX17, DDX21, DDX24, DDX3Y, DDX5, DDX6, DDX60L, DEK, DENND1B, DENND2D, DENND5A, DENND5B, DERL1, DERL2, DERL3, DGKA, DGKD, DIAPH1, DICER1, DIP2A, DMXL2, DNAJA1, DNAJB1, DNAJB11, DNAJB9, DNAJC1, DNAJC10, DNAJC13, DNAJC15, DNAJC3, DNM2, DNMT1, DOCK10, DOCK2, DOCK8, DOK2, DPYD, DPYSL2, DUSP1, DUSP6, DYNC1H1, DYNLL1, DYNLL2, DYRK2, DYSF, E2F2, EAF2, EBAG9, EBNA1BP2, ECI1, EDEM1, EDEM2, EDEM3, EDF1, EEF1A1, EEF1B2, EEF1D, EEF2, EFCAB14, EFHD2, EHBP1L1, EHD1, EIF1, EIF1AY, EIF2AK1, EIF2AK3, EIF2S1, EIF2S2, EIF2S3, EIF3D, EIF3E, EIF3F, EIF3H, EIF3I, EIF3J, EIF3L, EIF4A2, EIF4A3, EIF4B, EIF4EBP2, EIF4G1, EIF4G2, EIF4G3, EIF5, EIF5A, EIF5AL1, EIF5B, ELF1, ELK4, ELL2, ELOB, EMC4, EMC7, EMILIN2, EML4, ENDOD1, ENO1, ENTPD1, EPB41, EPC1, EPRS1, EPSTI1, ERBIN, ERC1, ERGIC2, ERGIC3, ERH, ERLEC1, ERP29, ERP44, ESYT2, ETF1, ETFA, ETS1, EVI2B, EVL, EZH2, EZR, F13A1, FAM107B, FAM120A, FAM3C, FAR1, FARSA, FAU, FBH1, FBL, FBXL5, FCER1G, FCGR1A, FCGR2A, FCGR3A, FCGR3B, FCGRT, FCHSD2, FCMR, FCN1, FCRL1, FCRL3, FCRL5, FCRL6, FCRLA, FEN1, FERMT3, FFAR2, FGD3, FGFBP2, FGL2, FGR, FKBP11, FKBP15, FKBP1A, FKBP2, FKBP5, FLII, FLNA, FNBP1, FNBP4, FNDC3A, FNDC3B, FOS, FOSB, FOXN3, FOXP1, FPR1, FRYL, FTL, FUS, FUT8, FYB1, FYN, G0S2, G3BP1, GAA, GADD45B, GADD45GIP1, GALNT2, GANAB, GAPDH, GAPVD1, GAS6, GAS7, GBF1, GBP1, GBP2, GBP4, GBP5, GCA, GCC2, GCN1, GDI2, GFPT1, GGA2, GGH, GGNBP2, GHITM, GIMAP1, GIMAP4, GIMAP5, GIMAP7, GLCCI1, GLG1, GLIPR1, GLIPR2, GLRX, GLUL, GM2A, GMFG, GMNN, GMPPA, GNAI2, GNAQ, GNAS, GNB1, GNB2, GNG11, GNG2, GNG5, GNL3, GNLY, GNPTAB, GNS, GOLGA3, GOLGA4, GOLGA8A, GOLGA8B, GOLGB1, GOLIM4, GOLPH3, GORASP2, GPAA1, GPATCH8, GPBP1, GPCPD1, GPRIN3, GPX1, GRAP2, GRB2, GRK2, GRK3, GRN, GSPT1, GSTK1, GSTO1, GSTP1, GTF2A1, GTF3A, GUK1, GYG1, GZMA, GZMB, GZMH, H1-2, H1-3, H1-4, H1-5, H2AC19, H2AC6, H2AZ1, H2AZ2, H3-3A, H3-3B, H4C3, HADHA, HAX1, HBS1L, HCK, HCLS1, HDGF, HDLBP, HEBP2, HECA, HELZ, HERC1, HERC2, HERPUD1, HIF1A, HINT1, HIPK1, HIPK2, HIPK3, HIVEP2, HK1, HLA-A, HLA-B, HLA-C, HLA-DMA, HLA-DMB, HLA-DOA, HLA-DPA1, HLA-DPB1, HLA-DQA1, HLA-DQB1, HLA-DRA, HLA-DRB1, HLA-DRB5, HLA-E, HLA-F, HM13, HMGA1, HMGB1, HMGB2, HMGN1, HNRNPA1, HNRNPA2B1, HNRNPA3, HNRNPAB, HNRNPDL, HNRNPH1, HNRNPH3, HNRNPM, HNRNPU, HNRNPUL1, HOOK3, HOPX, HP1BP3, HSD17B10, HSP90AB1, HSP90B1, HSPA13, HSPA4, HSPA5, HSPA8, HSPA9, HSPD1, HSPE1, HUWE1, HYOU1, IARS1, IBTK, ICAM3, ID2, IDE, IDH2, IDS, IER2, IER3IP1, IFI16, IFI27, IFI27L1, IFI35, IFI44L, IFI6, IFIT2, IFIT3, IFITM2, IFITM3, IFNAR1, IFNAR2, IFNGR1, IGF2R, IGSF6, IKZF1, IL10RA, IL10RB, IL16, IL17RA, IL2RB, IL2RG, IL32, IL4R, IL6R, IL6ST, IL7R, ILF2, ILF3, ILRUN, IMP4, INPP4A, INPP4B, INPP5D, IPO5, IQGAP1, IQGAP2, IQSEC1, IRAK1, IRAK3, IRF1, IRF4, IRF8, IRS2, ISG15, ISG20, ITGA2B, ITGA4, ITGA6, ITGAL, ITGAM, ITGAX, ITGB1, ITGB2, ITGB3, ITGB7, ITK, ITM2B, ITM2C, ITSN2, JADE2, JAK1, JAK2, JAK3, JAML, JCHAIN, JMJD1C, JPT1, JTB, JUN, JUNB, JUND, KAT6A, KCNAB2, KCTD12, KCTD20, KDELR1, KDELR2, KDM5A, KDM5D, KIAA0040, KIAA0930, KIF11, KIF20B, KIF2A, KIF5B, KLF10, KLF13, KLF2, KLF4, KLF6, KLHL6, KLRB1, KLRD1, KLRF1, KMT2A, KMT2E, KNTC1, KPNA2, LAMC1, LAMP1, LAMP2, LAMTOR1, LAMTOR4, LAP3, LAPTM4A, LAPTM5, LARP1, LARP1B, LARP4, LARS1, LASP1, LAT2, LAX1, LBH, LCK, LCP1, LCP2, LDHA, LDHB, LDLRAP1, LEF1, LGALS1, LGALS3, LGALS9, LILRB1, LILRB2, LILRB4, LIMS1, LITAF, LMAN1, LMAN2, LMNB1, LMO2, LMO4, LNPEP, LPCAT1, LPGAT1, LRP1, LRP10, LRPAP1, LRRC25, LRRC59, LRRFIP1, LRRK2, LSM3, LSP1, LST1, LTA4H, LTAP1, LTB, LUC7L3, LYN, LYST, LYZ, MACF1, MACROH2A1, MAFB, MAGED1, MAGT1, MAL, MAN1A1, MAN1A2, MAN2A1, MANEA, MANF, MAP3K1, MAP3K3, MAP4K4, MAP7D1, MAPK1, MAPK14, MAPK6, MAPKAPK3, MARCKS, MARF1, MATK, MATR3, MAX, MBD2, MBNL1, MBNL2, MBOAT7, MBP, MBTPS1, MCL1, MCM3, MCM4, MCM5, MCM6, MCM7, MCTS1, MCUR1, MDH2, MDM2, MDM4, MDN1, MED13L, MEF2C, MEFV, MEGF9, MEI1, MESD, METTL9, MFSD1, MGAM, MGAT1, MGAT4A, MIS18BP1, MKI67, MKNK2, MKRN1, MLEC, MLLT6, MMADHC, MMD, MME, MMP25, MNDA, MOB1A, MORF4L2, MPC1, MPEG1, MPHOSPH8, MPIG6B, MPP1, MPRIP, MRPL22, MRPL23, MRPL3, MRPL37, MRPL40, MRPL51, MRPL52, MRPS15, MRPS16, MRPS33, MRPS34, MRPS7, MS4A1, MS4A6A, MSH6, MSL1, MSN, MSRB1, MT-ATP6, MT-ATP8, MT-CO1, MT-CO2, MT-CO3, MT-CYB, MT-ND1, MT-ND2, MT-ND3, MT-ND4, MT-ND4L, MT-ND5, MT-ND6, MTDH, MTHFD1, MTHFD2, MTPN, MTURN, MVP, MX1, MX2, MXD1, MYBL1, MYBL2, MYC, MYCBP2, MYD88, MYDGF, MYH9, MYL12A, MYL12B, MYL6, MYLK, MYO1D, MYO1F, MYO1G, MYO9B, MZB1, N4BP2L2, NAA50, NACA, NADK, NAGA, NAGK, NAIP, NAMPT, NANS, NAP1L1, NAP1L4, NASP, NBEAL1, NBPF10, NCAM1, NCF1, NCF2, NCF4, NCK2, NCKAP1L, NCOA1, NCOA3, NCOA4, NCOR1, NCOR2, NDUFA1, NDUFA6, NDUFA7, NDUFAB1, NDUFB10, NDUFB11, NDUFB3, NDUFB4, NDUFB6, NDUFB8, NDUFS1, NDUFS5, NDUFS6, NET1, NEU1, NFAM1, NFATC2, NFKBIA, NFKBIZ, NGLY1, NHERF1, NIBAN1, NIBAN3, NIN, NIPBL, NKG7, NKTR, NLRP1, NME1, NOMO1, NOMO2, NOMO3, NOP53, NOP56, NOP58, NOSIP, NOTCH2, NPC2, NPM1, NRAS, NRDC, NRGN, NSA2, NSD2, NSD3, NT5C3A, NUCB1, NUCB2, NUCKS1, NUCLEOLIN, NUDT4, NUGGC, NUMB, NUS1, NUSAP1, NXPE3, OAS1, OAS2, OAS3, OAZ1, ODC1, OGA, OGFRL1, OGT, OPTN, ORAI2, OS9, OSBP, OSBPL8, OSTC, OXCT1, OXNAD1, P2RX5, P2RY8, P4HB, PABPC1, PABPC4, PAG1, PAICS, PAK1, PAK2, PAPOLA, PAPSS1, PARK7, PARM1, PARP1, PARP14, PARP8, PARP9, PARVG, PAX5, PBXIP1, PCF11, PCM1, PCNA, PDCD4, PDCD5, PDE3B, PDE4B, PDHA1, PDIA3, PDIA4, PDIA5, PDIA6, PDK1, PDLIM1, PDS5A, PDXK, PEBP1, PF4, PFDN5, PFN1, PGD, PGGHG, PGK1, PGRMC1, PGRMC2, PHF3, PHPT1, PICALM, PIK3AP1, PIK3CG, PIK3IP1, PIK3R1, PIKFYVE, PILRA, PIM1, PIM2, PIP4K2A, PKM, PLAAT4, PLAC8, PLBD1, PLCB2, PLCG2, PLEC, PLEK, PLEKHA2, PLEKHO1, PLPP5, PLSCR1, PLXDC2, PLXNB2, PLXNC1, PMVK, PNISR, PNN, PNRC1, POLR2D, POMP, POU2AF1, POU2F2, PPA1, PPBP, PPIA, PPIB, PPM1K, PPP1CB, PPP1CC, PPP1R12A, PPP1R15A, PPP1R18, PPP2R5C, PPP3CA, PPP4R3A, PPT1, PRDM1, PRDM2, PRDX1, PRDX3, PRDX4, PRDX5, PREB, PREX1, PRF1, PRKACB, PRKAR1A, PRKAR2B, PRKCB, PRKCD, PRKCH, PRMT1, PRMT2, PRPF38B, PRR13, PRRC1, PRRC2B, PRRC2C, PRSS23, PSAP, PSIP1, PSMA2, PSMA3, PSMA4, PSMA5, PSMB1, PSMB2, PSMB3, PSMB5, PSMB6, PSMB7, PSMB9, PSMC2, PSMC3, PSMC4, PSMD1, PSMD11, PSMD12, PSMD14, PSMD2, PSMD8, PSME1, PSME2, PTAFR, PTEN, PTGS1, PTMA, PTP4A2, PTPN1, PTPN12, PTPN18, PTPN4, PTPN6, PTPRA, PTPRC, PTPRCAP, PTPRE, PTPRJ, PTTG1IP, PUM2, PXN, PYCARD, PYGL, PYHIN1, QKI, R3HDM4, RAB10, RAB11FIP1, RAB1A, RAB27A, RAB27B, RAB29, RAB30, RAB31, RAB7A, RABAC1, RAC1, RAC2, RACK1, RAD21, RAD23B, RALB, RALGPS2, RAN, RANBP1, RANBP2, RAP1B, RAP2B, RAPGEF1, RAPGEF2, RASA3, RASGRP1, RASGRP2, RASGRP3, RASSF2, RASSF4, RASSF5, RB1, RBBP6, RBBP8, RBL2, RBM26, RBM39, RBM47, RBM6, RBMX, RBPJ, RCAN3, RCSD1, REEP5, RESF1, REST, REXO2, RFC1, RGS10, RGS18, RGS19, RGS2, RHOA, RHOB, RHOG, RHOQ, RILPL2, RIN3, RIOK3, RIPOR2, RNASE2, RNASEH2C, RNASET2, RNF130, RNF149, RNF213, RNH1, ROCK1, ROMO1, RORA, RPA3, RPL10, RPL10A, RPL11, RPL12, RPL13, RPL13A, RPL14, RPL15, RPL18, RPL18A, RPL19, RPL21, RPL22, RPL22L1, RPL23, RPL23A, RPL24, RPL26, RPL27, RPL27A, RPL28, RPL29, RPL3, RPL30, RPL31, RPL32, RPL34, RPL35, RPL35A, RPL36, RPL36AL, RPL37, RPL37A, RPL38, RPL39, RPL4, RPL41, RPL5, RPL6, RPL7, RPL7A, RPL8, RPL9, RPLP0, RPLP1, RPLP2, RPN1, RPN2, RPS11, RPS12, RPS13, RPS14, RPS15, RPS15A, RPS16, RPS17, RPS18, RPS19, RPS2, RPS20, RPS21, RPS23, RPS24, RPS25, RPS27, RPS27A, RPS27L, RPS28, RPS29, RPS3, RPS3A, RPS4X, RPS4Y1, RPS5, RPS6, RPS6KA3, RPS7, RPS8, RPS9, RPSA, RPSA2, RRBP1, RRM1, RRM2, RSL1D1, RSRP1, RSU1, RTN3, RTN4, RUFY1, RUNX3, RXRA, S100A10, S100A11, S100A12, S100A4, S100A6, S100A8, S100A9, S100P, S1PR5, SAFB, SAMD3, SAMD9, SAMD9L, SAMHD1, SAR1B, SARAF, SAT1, SATB1, SCAF11, SCARB2, SCFD1, SCO2, SCPEP1, SDCBP, SDF2L1, SDF4, SEC11A, SEC11C, SEC13, SEC14L1, SEC23B, SEC24A, SEC24D, SEC31A, SEC61A1, SEC61B, SEC61G, SEC62, SEC63, SECTM1, SEL1L, SEL1L3, SELENOK, SELENOS, SELENOT, SELL, SELPLG, SEMA4A, SEMA4D, SEPHS1, SERBP1, SERF2, SERP1, SERPINA1, SERPINB1, SET, SETD2, SETX, SF1, SF3B1, SF3B2, SF3B5, SGK1, SH2B3, SH3BGRL, SH3BGRL2, SH3BGRL3, SH3GLB1, SH3KBP1, SHCBP1, SHKBP1, SHMT2, SIGIRR, SIK1, SIL1, SIRPA, SIRPB1, SKAP2, SKP1, SLAMF7, SLC11A1, SLC16A1, SLC17A9, SLC1A4, SLC1A5, SLC25A3, SLC25A37, SLC25A4, SLC25A46, SLC25A5, SLC25A6, SLC2A3, SLC33A1, SLC35B1, SLC38A1, SLC38A10, SLC38A2, SLC38A5, SLC39A7, SLC44A1, SLC44A2, SLC7A1, SLC7A7, SLFN5, SLTM, SMAP2, SMARCA2, SMARCB1, SMARCC1, SMC2, SMC4, SMC6, SMCHD1, SMG1, SND1, SNRK, SNRNP200, SNRNP25, SNRNP70, SNRPC, SNRPD2, SNRPG, SNU13, SNX10, SNX17, SNX18, SNX2, SNX27, SNX3, SNX5, SOCS3, SOD1, SOD2, SON, SORL1, SORT1, SP100, SP110, SP140, SPARC, SPATA13, SPATS2, SPCS1, SPCS2, SPCS3, SPEN, SPG21, SPI1, SPIB, SPN, SPOCK2, SPON2, SPTAN1, SPTBN1, SPTLC2, SPTY2D1, SRGN, SRM, SRP54, SRP68, SRP72, SRPRA, SRPRB, SRRM2, SRSF10, SRSF11, SRSF5, SRSF9, SSH2, SSR1, SSR2, SSR3, SSR4, SSRP1, ST3GAL1, ST6GAL1, ST6GALNAC4, STARD7, STAT1, STAT2, STAT3, STAT5B, STAT6, STIP1, STK10, STK17A, STK17B, STK38, STK4, STMN1, STOM, STOML2, STRBP, STT3A, STT3B, STX16, STX7, SUB1, SULF2, SULT1A1, SUN2, SURF4, SWAP70, SYK, SYNE1, SYNE2, SYNGR2, SYNRG, SYVN1, TAB2, TACC1, TAF7, TAF9, TAGAP, TAGLN2, TALDO1, TAOK3, TAPBP, TARS1, TASOR, TBC1D1, TBC1D10C, TBC1D4, TBX21, TBXAS1, TCF25, TCF3, TCF4, TCF7, TCIRG1, TCP1, TENT5C, TERF2IP, TES, TESPA1, TET2, TFRC, TGFB1, TGFBI, TGFBR3, TGOLN2, THBS1, THEMIS2, THRAP3, TIFA, TIMCC, TIMELESS, TIMM17A, TIMM8B, TIMP1, TIMP2, TKT, TLK1, TLN1, TLR2, TLR4, TM9SF2, TM9SF3, TMBIM4, TMC6, TMC8, TMCO1, TMED10, TMED2, TMED3, TMED5, TMED9, TMEM123, TMEM147, TMEM154, TMEM156, TMEM167A, TMEM208, TMEM214, TMEM258, TMEM263, TMEM59, TMPO, TMSB10, TMSB4X, TMT1A, TMX1, TMX4, TNFAIP2, TNFAIP3, TNFAIP8, TNFRSF10C, TNFRSF13B, TNFRSF17, TNFRSF1B, TNFSF10, TNFSF13B, TNIP1, TNRC6B, TOMM7, TOMM70, TOP1, TOP2A, TOP2B, TOR3A, TP53INP1, TPD52, TPI1, TPM3, TPM4, TPP1, TPR, TPST2, TPT1, TPX2, TRA2B, TRABD2A, TRAF3IP3, TRAM1, TRAM2, TRANK1, TRAPPC10, TRAT1, TRIB1, TRIB2, TRIR, TSC22D1, TSC22D3, TSLIG3A, TSPAN14, TSPO, TTC3, TTC38, TTN, TUBA1A, TUBA4A, TUBB, TUBB1, TUBB4B, TUFM, TUG1, TUT7, TXLNA, TXN, TXNDC11, TXNDC15, TXNDC17, TXNIP, TXNL1, TXNL4A, TYMP, TYROBP, UAP1, UBA5, UBA52, UBALD2, UBB, UBC, UBE2D3, UBE2G1, UBE2G2, UBE2J1, UBE2L6, UBE2R2, UBR5, UBTF, UBXN4, UCHL5, UCP2, UFD1, UFL1, UFM1, UGGT1, UHMK1, UQCRB, UQCRC1, UQCRH, UQCRQ, USO1, USP14, USP15, USP3, USP34, USP48, UTRN, VAMP8, VARS1, VASP, VCAN, VCL, VCP, VDAC1, VIM, VMP1, VNN2, VOPP1, VPS13C, VPS35, VRK1, VSIR, WAC, WARS1, WAS, WASF2, WASHC4, WDFY4, WDR1, WDR26, WDR82, WIPF1, WNK1, WSB1, XAF1, XBP1, XPO6, XRCC5, XRCC6, XRN2, YARS1, YBX1, YBX3, YIF1A, YIPF5, YKT6, YPEL5, YTHDC1, YWHAB, YWHAE, YWHAG, YWHAH, YWHAZ, YY1, ZAP70, ZBP1, ZBTB38, ZBTB44, ZC3H11A, ZC3H13, ZC3HAV1, ZDHHC7, ZEB2, ZFAND5, ZFP36, ZFP36L1, ZFP36L2, ZMPSTE24, ZNF106, ZNF292, ZNF318, ZNF638, ZNF706, ZNG1B, ZNG1F, ZYX

Column: Data_Sheet_2.xlsx-Figure_11-ligand
Caption: Click here for additional data file
Genes (22): ADAM28, ANXA1, APP, CALR, CCL5, CD14, F13A1, HLA-DRB1, HP, HSP90B1, LAMC1, LTF, MMP9, PPBP, PSAP, S100A8, S100A9, SERPINA1, SPON2, THBS1, TIMP2, VCAN

Column: Data_Sheet_2.xlsx-Figure_11-receptor
Caption: Click here for additional data file
Genes (22): CCR1, CD4, CD74, CXCR1, CXCR2, DYSF, FPR1, GP9, ITGA2B, ITGA4, ITGAM, ITGB1, ITGB2, ITGB3, LRP1, SELL, SELP, SORT1, TFRC, TLR2, TLR4, TLR7
